Paper: PMC11346407
Source: Rummagene, which extracts columns of genes from supplementary tables. Genes are given as human symbols even where the study used another organism, and not in the table's order.

Column: ad-15-5-2028.nxml-Table_1-Gene
Genes (14): CD2AP, PICALM, CD33, SPI1, CLU, APP, APOE, PILRA, TREM2, INPP5D, MEF2C, PTK2B, BIN1, CR1
